Paper: PMC11101681 (part 21 of 25)
Source: Rummagene, which extracts columns of genes from supplementary tables. Genes are given as human symbols even where the study used another organism, and not in the table's order.

Column: mmc11.xlsx-SAINT_NT_Analysis_ASF1B_vs_GFP-HEK293FT_Control_selection; mmc11.xlsx-SAINT_NT_Analysis_ASF1B_vs_NLS-HEK293FT_Control_selection
Genes (246): WDR70 MCM5 RPL7A SF1 SPEN AGPS PRRC2B ADNP TOP2A DKC1 ZNF384 NOP14 DIS3 KRI1 SMARCA4 SF3B1 RPL35 LIMD1 EMG1 RPL35A CHD8 NASP TEX10 DCUN1D4 NIFK CEBPZ CLINT1 WAPL ADAR IRS4 PSMD4 BCLAF1 MYBL2 ORC3 PALLD SPDL1 POLR2B RRP1B THRAP3 RPS13 CHORDC1 NUP50 RPL7L1 RBM27 MAP4 CSTF2T NUP153 CD2AP NOP58 LIN54 TPX2 SF3A1 NOP2 UBN1 RBM12 CORO1C TAF9 HSD17B12 SUGP1 CMTR1 SFXN1 ZC3HAV1 RPS6 NUFIP2 NPM1 ABCF2 MTA2 NELFA RPL28 GTPBP4 RPS11 TOP2B CTTN NOP56 TXNL1 DVL2 NCOR1 USP39 RIF1 NOLC1 RRP12 UTP6 PTBP2 DDX42 RBBP7 RPS27 EIF2A MDC1 SCO1 POLDIP3 NSUN2 RNASEH2B GTF3C1 SART1 LRRC59 RBBP4 RBBP6 VAPB RANBP2 PUS7 IGF2BP1 VIM PSMD3 HIRA AIFM1 TCERG1 HSD17B4 RPL29 WASHC5 UBAP2L RPL19 SFPQ G3BP1 HDLBP ABCE1 LIG3 CCAR2 GTF3C4 TIMM23 SERBP1 NSFL1C FUBP1 NOL6 EMSY RPL6 NACA PPP1R10 DVL3 HNRNPF PSPC1 MKI67 OBI1 RPL21 GTF3C5 RPF2 DPM1 AHNAK TCF20 GPATCH4 HCFC1 RPA1 GNL3 CBX3 MYBBP1A STAU1 COX6C CHMP4B TCOF1 STMN1 FMR1 YTHDF3 KMT2A PES1 CGN PDE3A CRNKL1 PRPF6 MRE11 SLFN11 RPL36 TLK1 PDCD5 AHCTF1 U2SURP DDX21 SEC61B GATAD2B RPL8 PPM1G HNRNPA0 ACADVL RPL26 GOSR1 YEATS2 GNL2 UTP20 NONO CNN3 ATRX MSH6 ASF1B SET WDR46 MTA1 UBN2 BPTF ZNF638 KNL1 NAT10 FXR2 PCNP SUGP2 LARP1 TJP1 SMARCA5 ARPC1B CKMT1A RPL5 CDAN1 RBM17 STRBP PRRC2C LRIF1 RSL1D1 RPL13 SF3B2 GPKOW DVL1 RPL18A PSMC1 FXR1 ZC3H11A ATAD3A CCNT1 ATXN2L PDCD11 INTS12 SNW1 DNAJB1 ZMYM4 KIF23 CHAF1A NUCLEOLIN BYSL FAM50A PAK4 NUDC NOC3L NCKAP1 MACROH2A1 NFRKB CHAMP1 SLC25A1 RBM25 SMCHD1 CKAP5 SRP54 DDX51 CHAF1B FUS DRG1 NUP214 HAT1 UTP4 EXOSC10 H1-10

Column: mmc11.xlsx-PROSTAR_ASF1B_HU_filter_Log2FC-Protein_Name
Genes (2203): FECH AGPAT1 RHEB GTF3C4 LRRC59 ATP6V1C1 MARCHF5 HTT IARS1 RHOT2 PRDX3 GSR PPP6C FEN1 HADHA NAA15 PFN1 CKMT1A NSD2 SETD1A AP3M1 EIF2AK2 GTF3C2 NUP214 UNC45A MED27 TIMM44 EIF3H TMEM33 THG1L NCLN RAD50 EEF1E1 UGDH PRIM1 SMU1 PSME2 MTHFD1L EPB41L2 TAMM41 DSG1 ADISSP ACTR2 MYH10 SCP2 BRCA2 CNP MTDH RPF2 GK NUP153 LDHB G6PD BBX GABPA VPS52 TOMM34 ADPGK MCM5 RPS6KB1 OXA1L SF3B3 CHID1 UBE2S ALDH3A2 AHCTF1 NSDHL NIPSNAP2 BYSL KIAA1671 VDAC2 ACTN4 CAMK2D VAMP8 TWF2 PSMB2 VAV2 BDH2 ARPC2 NCAPD3 C16orf96 PICALM SON VPS51 LARP7 NBAS RRAGC MBOAT7 CEBPZ TCF20 TRABD PA2G4 PCMT1 IGBP1 UBE2K PRRC2B CFDP1 COX4I1 YES1 KTN1 PDCD6 PREP COASY GNAS PRPF8 RTCB KIF2C OGFOD1 TBK1 MACROH2A1 ZNF605 NCOR2 EIF4H UFC1 ARHGAP11A PRCC RPS14 DNM2 AHCY RRP1 DCD SPTAN1 FDPS KATNAL2 SRP72 PNO1 DNAJC17 NUP93 SCAMP3 MIF PDCD10 KIF20B HNRNPUL1 POLR1A MEF2D DDX55 UQCRQ VAT1 EPRS1 VKORC1L1 ACACA EIF2A ANAPC7 EDC4 RPS8 HEATR3 TUBGCP3 PHB2 EIF3E FLOT1 CBX5 RPS25 LRBA SMS GPD1L PARVA TPP2 RNMT SQSTM1 ORC2 GSTZ1 BZW1 DDX52 SACM1L SDHB RAB13 ZC3H11A HNRNPA1 PTPA WDR12 TBC1D15 DERA HLCS ATP5MF-PTCD1 TLN1 GRAMD1A STK26 NOC4L GNL2 AP3B1 CAD MDH1 TSLIG3A PPA1 MCMBP TAF15 NAA50 NIP7 GNPDA1 RPL9 GCDH SARS2 KIF23 H4C1 DPP3 ATAD3B RALA GTF3C5 SEC11A RPL12 TTI1 NRDC CYFIP2 SNF8 RPS13 DIDO1 SLC25A4 COL1A1 GBF1 MTFP1 USP36 SOD2 DARS2 EIF4A1 CHTOP API5 ME1 SLC25A3 PSMD6 YWHAB SF3B1 MTMR6 YWHAH PRPF38B USP14 ALDH18A1 SKA3 IPO8 NXF1 SPAG7 ABCB7 RBM34 MTX2 POLD1 TAF6L ANKRD11 RPL13 ALDOC HPRT1 ABCF1 SENP3 UGGT1 PRKAR2A NDUFS3 RPL10A ARMC8 MCM3AP EIF4E2 NIPBL FASN RPS3 TAF4 CNOT3 COL6A3 MYCBP2 ELOB ADAR CHD2 CCDC134 RBM14 GLB1 YARS1 TMLHE GRK6 NELFB PRPF4 PRKACA RPLP1 MOV10 PSMD14 TRMT1L VAPB DDRGK1 ZNF644 PRR14L ACTN2 SUN2 ARMC1 SF3B2 INTS9 LEMD2 OCRL LAMA1 ANK3 ATP5PB ZNF622 TOR1AIP1 KIF5B TNPO3 IST1 RPL35A MCM3 NUDC EIF4G1 NMT1 RESF1 PYGL CDAN1 ACOT8 BLM SMG9 FIGNL1 STAG2 PPP1CA CHD1L RARS1 SEPTIN9 ELMOD2 CRYZ TMT1A ARIH2 NOC2L NDUFA10 STAT5B ERAP1 DDX1 GTF3C3 JPT1 FBL SPATA31A1 TMEM14C THOC2 HNRNPA2B1 COPS7B AP2S1 SPTLC1 NME3 RCC1 KRT18 AACS YTHDF3 GAPDH CPVL COMT CLINT1 LCOR PSMB3 SRSF3 DEK GTPBP1 PSMB4 UBAP2 MLLT6 BLVRB TPD52L2 TRPS1 MMS22L NNT SNX2 FOXK1 MYO1C COPA WDR18 STMN1 SAP130 RBM17 ZNF536 CARS2 PDIA6 SERBP1 RAB8A COXFA4 BROX PPIL1 GALNT2 HNRNPH3 DIAPH1 GPATCH4 SNRPD1 PKN2 WAC GNL1 ALG5 GIT1 EIF3G DYNC1LI1 FXR1 LUC7L3 RTRAF ARID1A VIM IWS1 VAMP3 PITPNB NELFCD CPNE3 AAAS DDX23 DDX21 TMEM97 NDUFV1 ADD2 ZBTB33 IFIT5 RPL37A SGPL1 PSMD7 HEATR1 SLC25A6 CDK5 PDHA1 HINT1 KNL1 RBSN RANGAP1 TBL3 COX6B1 PDCD4 KMT2B SMAD2 ERO1A PSMD13 GNAI3 KAT7 FLNC YTHDF1 TAF1 SLC25A12 EMC1 STT3B MRTO4 PSMD8 VPS29 FMR1 PGM3 FLNB LSS AAR2 CASP8 CUL4B RPL31 NOMO2 NLRP1 SCFD1 MTA2 EIF2B2 MAPK1 HIRIP3 NT5C2 GLRX3 CYRIB NLE1 CHMP4B CBX1 RIOK1 OSGEP PDCD6IP YTHDC2 DSP H1-2 BTF3 GATAD2A SET PPWD1 UTP14A MSH2 MRPS2 MCM4 MMUT DDX39B PRP4K DICER1 EFHD2 FAM91A1 ABCB10 EMD RPL7 ACOT9 JUN WASHC5 TRIM27 APEX1 SMARCD1 RREB1 STRBP CNN2 COA3 SLC3A2 LIN54 MTHFD1 PDK1 MKI67 PRRC2A PRMT5 MXRA5 POLD3 HAUS6 CIP2A RPS21 WDR3 GOSR1 PTPN11 RRP8 ASPH FANCD2 ATAD3A WIPI2 TPR SNRPB HECTD1 CEP170 TPI1 CDIPT XRN1 SDHA DNMT3A GPHRB PDLIM5 AARS1 SMAP1 FSTL1 MAVS RPL26 CWC27 RPS19 RAB35 MRPL39 PSAT1 LANCL1 NKRF PWP2 AURKB FRY RCL1 EEF1A2 TERF2 PRDX6 SRP68 PPFIA1 PES1 PHIP FARSA RPS12 ERCC2 ATP5PO UTP18 HARS2 DDT PGAM5 SSRP1 EIF3K PIAS2 LARS1 VPS26A RMDN3 OXSR1 ACTBL2 RPS20 ATP6V1H ACAT1 CHMP5 CFAP91 RER1 RRP12 TOX4 SCYL2 RPL4 SDAD1 FBXO22 ACTR10 MRPL19 PRPSAP2 WDCP HDAC2 PDS5B TK1 IBTK NCAPD2 DPY19L1 HARS1 RPS6 RO60 TSFM HDLBP NSMCE1 KHSRP LANCL2 POLDIP3 PSMB1 COPG1 CD2BP2 BUB3 ECD DDX51 DAD1 UBN2 MAP4K4 NDUFA9 CYFIP1 PPP4R3A PPP2R1A ABCC5 SARM1 PSME4 RPL23 XRN2 CCNK PUS7 ARFGAP1 RAB3GAP2 PFKL CTPS2 RPS15 MRPS27 TRIP13 NSUN5 H2AZ2 DNMT1 THUMPD1 TP53 GNA11 KPNA3 ZNF638 RELA RPL8 CDV3 ZNF384 ALDH7A1 CDC23 ZCCHC3 LIG3 MYO1B PDAP1 TMX2 CGN CSE1L DDX47 NUP98 DCUN1D4 CCT2 NCBP1 ATXN2 PRRC2C EBP UGP2 ZMPSTE24 ATP1B1 SUN1 EIF2S2 PGM2 PGLS PHACTR4 RECQL4 APEH DIS3 GATAD2B CWF19L2 RPN1 HNRNPH1 YWHAE ATP2A2 ARF3 ATP6V0D1 UBA2 SLC38A2 DHX15 UBE2M SAP30BP SNRPB2 DNAJB1 OTULIN RPL30 ARFGAP3 KIFBP RBM4 FASTKD4 ACADVL IPO5 PRPSAP1 PTCD3 COQ8A ANXA7 CPT2 WDR43 KDM3B SMC3 USP9X SLC4A1AP EMSY ACTR1B TAF2 CDK1 NR2C1 ADNP TMTC3 ILF2 AP3D1 RPL3 EXOC4 DDHD1 HNRNPK RAB1B CD2AP EEF2 RRAGA PEBP1 HIRA NUP155 HSPA4 RHOG ASNS RPS27 RPL28 EEF1D TRIR GPN1 MAGED2 GET4 DHX33 RALY BTF3L4 NOP58 RAC1 NOL6 FKBP1A KDM1A ADSS2 OGDH FLNA ME2 CTTN PDE12 IMMT SFXN3 XPO5 ATP5MJ COPS8 ATP6V1A MSH3 PSMC1 PSMC5 ATP5F1C TUBA1C HS2ST1 FBLL1 PABPC4 COPB2 DDX56 PRDX1 EIF2S1 LAS1L LRPPRC ABCE1 GLO1 STIP1 WDFY1 DPYSL3 OSBP P4HB PCNP CORO1C METTL3 TUFM BOP1 VARS1 DHCR7 PPP5C CAPN1 TOE1 MCTS1 FLII HNRNPM SPTBN2 GNA13 SF3B6 NOP2 RPS18 DNAAF5 HSD17B12 WRNIP1 ESYT1 EEF1B2 TSN GMPPB ACTR1A TOMM70 RPS28 EIF2B1 EDF1 FAF2 NTMT1 SCCPDH PCYOX1 GANAB TXN PRPS2 LPCAT3 PRKDC LAMP1 VCPIP1 MOB1A PCCA RPAP3 PC RPLP0 ZFR SF1 ZC3HAV1 OAT PPIF RNPEP AHSA1 SEH1L NFRKB CHERP SLC16A1 ARF5 PLS3 GCFC2 CMAS EMG1 ANXA6 NARS1 CLIC4 SUPT16H SRM DDX50 DPF2 HSPA9 DHX32 PRDX2 GDI1 ACIN1 BRD9 PRPF31 YME1L1 RSL1D1 SND1 SPTBN5 TCEA1 EIF3M IRAK1 PLD3 SWAP70 MICU2 LARS2 DYNC2H1 HNRNPD SRRM2 ZMYM4 SLC25A13 MYT1L CRKL ATP5MF S100A11 TUBG1 NAT10 KIF3A DHRS7 CHAF1B SLU7 UBN1 MRPL37 SALL2 TCP1 AGFG1 NSUN2 CLIC1 ACAP2 TUBGCP2 RBM15 CTNND1 SART3 PPP2CA STXBP3 MAD2L1 RRM1 PTPN1 HSP90AA1 STRAP MCM2 TEX10 CKAP4 NDUFS7 PMS1 LIMA1 GET3 CLUH RRP1B AP1M1 GRIN3A RPL15 DNAJC19 GCLC FKBP8 DDX3X LMNA PAIP1 RABGGTB PTPN23 UBR4 CSDE1 TUBB SPCS3 COG2 UQCC1 EIF2S3 DHRS7B HACL1 PSME3IP1 CCDC47 USP47 FTSJ3 ACAT2 VPS16 RBBP4 RSF1 CLN6 ATP6V0A1 NUP210 SIRT1 YKT6 TCOF1 SPEN E2F3 BRIX1 AASDHPPT HMGB2 LTA4H YWHAQ UROD SKIC3 HM13 VRK1 IDI1 CABIN1 TMED9 GOLT1B RDX TOP3A CDK13 PRPF19 INTS1 S100A8 CKB NUP107 APOBEC4 SNRNP200 NOP14 RPS15A ANP32A SMARCAD1 RNF168 PRAF2 ACSS1 ALDH5A1 PHF3 YEATS2 SLFN11 SCAF4 ARCN1 GNPNAT1 TMX1 FUS DVL3 PTBP3 ANXA4 PRPF3 CZIB CCT6A SNX1 MORC2 NAE1 EXOC3 SNAP23 SUGP1 CWF19L1 SF3A1 DSG2 APRT MPP1 PHF2 BLVRA CCT5 NOB1 NOM1 OLA1 KARS1 TBC1D10B VAMP7 DHX37 NIPSNAP1 SPR CBX3 MAPRE1 PTBP2 DDX42 HSPBP1 RMDN1 ABCD3 LMAN1 ARL8A PSPC1 REEP5 SEC31A DARS1 NCBP3 KPNA2 WEE1 DIMT1 MLEC PFKFB2 NDUFB6 CTDP1 MRPS24 NDUFA13 CCT8 NOP56 SDE2 NSD1 NAP1L1 BSG RPL18 URB2 NSRP1 GLS TASOR2 HNRNPAB RPRD2 PYGB HCFC1 UTP4 UBE2O RAB18 PUS1 EIF5A SLK ALDH2 ACACB MDN1 PGK1 AAK1 RPL23A PLEKHA6 VIRMA CAPZA1 EXOC6 NELFA INPPL1 ZPR1 GTSE1 VCL CPSF4 TXNL1 EIF3F SPCS2 SEC63 RPS23 NSF RPL32 MPC2 PSME1 TGM1 MED15 PRXL2A HTATSF1 KIF11 SCO1 NBN GSTK1 MIA2 CDK5RAP1 ATP5F1B CCNB1 NOL11 MED1 MSN GSPT1 ATP5MK AKAP1 GAA POLR3B DDX54 MYG1 CSTF2 MPHOSPH10 SUPT5H NSFL1C COG5 EIF3C NSA2 PSAP SRRT HDAC1 EHD4 LMNB1 SEPTIN6 TMPO BCCIP BCS1L PAICS PKM AIMP2 PSMD3 SEC23B KIF22 EP400 PSMC2 TRRAP ILK TFIP11 BRI3BP DDX18 ERH WAPL SEC61A1 ELAVL1 EIF4A2 CPSF3 EXOSC9 DNPEP EPCAM CSTF2T RBM39 AGL SATB1 ARL2 LIPA SMC2 MACF1 RPS29 TKT JMJD1C PTGES2 LIG1 SERPINB1 CYB5R1 FOXK2 SRSF10 UBAP2L FAM50A NAA25 STIM1 RBBP6 DCAKD UFL1 PPAT RFC2 GFUS SLC35B2 POP1 KDM6A TST HELZ CHTF18 ANO5 SEC22B KMT2C RICTOR RPS16 TBC1D9B SYNCRIP AQR MORC3 GXYLT1 WDR75 SNX9 CPSF6 MAT2A COPS2 GMDS XIRP2 CAB39 APOO RPS10 DHX38 NGDN PHAX RIC8A TFRC SAR1B NUP50 ZNF106 SUCLA2 FAU CTNNA1 CCT4 UTP20 GSTO1 TRAP1 ATAD5 RBBP7 SLC25A1 POLR3C GNE HNRNPA3 NANS CAPNS1 GIGYF2 BARD1 MYH9 CNN3 HADH PUS3 PPIA ETFB ERLIN2 SCYL1 TP53BP1 PCID2 UTP15 ETF1 RPL17 RNASEH2B LDHA NVL EED LMF2 HSP90B1 ST13 PRPF38A UBA1 GART SURF4 AK2 KPNA6 MRPL16 TOP1 BCLAF1 IK RPA1 VPS35 HDHD5 PSMA4 SF3A3 CANX DNAJC7 MARK2 SORD OSBPL8 RANBP1 NCOR1 AP3S1 PKP2 GCN1 ARAP1 ZNF512B PGAM1 G3BP1 CALM2 ARL8B DLD OTUB1 GPI EEF1G RB1 RAN ADK NCKAP5 ECH1 EIF5B DCDC1 LARP1 DDX24 AHCYL1 RNGTT RPSA TM9SF4 TBCB NDUFAF4 PUM3 XRCC4 PAK4 TM9SF2 RTCA TMX3 FUBP3 SRSF11 ATG2B SIN3A MAP1B NACA RBM27 SMC4 SRRM1 LSM2 MYH14 CTSD DDX20 CDC73 FHL1 VAPA POLR1E SAMHD1 ERMP1 SFN CTNNBL1 PARP1 NOL9 HK1 WDR82 GEMIN2 DDX5 PSMG2 FN3KRP COLGALT1 PSMA1 TXNRD1 H1-10 ARPC1B RHOA STOML2 PSME3 ACLY VPS50 DCXR PDCD5 CDK2 RIF1 CHD1 RPL24 CIT SETD1B WDR1 LAMTOR1 SLC25A11 SENP6 THADA SPART ARFGEF2 SEC24B HNRNPC TMEM165 DDX31 SLC4A7 ASF1B DKC1 HAT1 DNAJC11 PSMD2 ITPR3 HSD17B4 RNF113A AP1B1 FTO GPALPP1 PFKP LRIF1 ARHGEF16 RBM10 ASS1 GTF2F2 CKAP2 SMCHD1 ORC3 SEPTIN7 XRCC6 GPATCH1 HNRNPL WDR33 CHAF1A LENG8 CLASP1 ARF6 CTH PIGS APOBEC3C IPO7 CALML5 CLTC HACD3 PAF1 PI4KA ARHGDIA HSDL2 FUBP1 MCM7 SPDL1 CASP14 PLAA SF3A2 TNXB RPL6 DPYSL2 METTL1 CYB5R3 HDGF SRPK1 IDH1 SLC25A19 KIF18B DHX8 DHX36 HP1BP3 TNPO1 MCU ECPAS SSR1 TIMM23 MARS2 ARID1B SNW1 LYPLA2 CCDC127 MYBL2 DHCR24 RPS2 PCDHGC4 IDE SRPRB SNRPD2 CAPZA2 GCLM U2AF2 WDR46 RAB3GAP1 CACYBP ARF4 U2SURP NME1-NME2 SAMM50 ARFGAP2 STX7 SUGP2 TAF9 EIF2B5 HK2 PDIA3 KIFC1 EMC2 MTOR ATXN2L MDH2 CMSS1 DDX17 UAP1 POLA1 PLCG1 IARS2 FAM3C AUP1 ITCH UBA6 KRR1 ZHX2 MPDU1 RPP30 CYCS TBCE TIMM29 PLRG1 XPOT COPG2 RAD18 RPS4X EEF1A1 ARPC1A ACO2 UBFD1 NUP85 TRAPPC5 RPL5 HSPA8 CDKAL1 HNRNPU MAPK9 GNL3 MEPCE ZW10 ACSL1 CNOT1 SNRPE LRWD1 NUP160 AKR1A1 RBM12 OCIAD1 SMC1A ANO6 MRPL21 CAMSAP1 PELP1 KMT2A NSUN4 CKAP5 CMTR1 CMYA5 RAB24 SUPV3L1 NT5C3A RPS5 PAPOLA MTCH1 EXOSC10 STUB1 POGZ ZC3H14 AFDN ARG1 GOT2 SELENOO CRNKL1 NUCLEOLIN RNF169 TOP2B RPL38 DPYSL5 RTN3 LRRC40 HNRNPF UTRN IDH2 HSPH1 NCAPG LSM4 SLC1A5 ADD1 NUDT21 RAB21 CYC1 FAM162A XRCC5 RPL11 CCNT1 YTHDC1 BTAF1 GPD2 HSD17B11 HNRNPR LYZ TJP1 MAZ DHX40 KYAT3 CUL5 RABGGTA SEC24C PTRH2 RTN4 UBA3 MTX1 ECI1 ARL1 PHLPP2 RUVBL1 ETFA AGPS RAB6A CUL4A CPSF1 RFC1 PARN SRPRA GTF3C1 PAFAH1B1 PLIN3 CUL2 VPS25 NUP188 TRMT1 INTS12 SNX5 TBL2 PPP2R5D TOMM22 LCLAT1 GPKOW RPL19 TRIM25 WBP11 TRIP12 PABPC1 MRPL48 HELLS ANKHD1 TECR DNAJC10 ALDH1A2 IKBIP SSR4 RAD21 PIAS3 RPS24 ORC4 POFUT1 CNOT9 SNRPA XPO7 RPS3A USP10 PHGDH SPTBN1 CUTC PSMA2 DDX39A THOC5 WIZ CSNK1A1 HSP90AB1 SNX27 PHF21A CBR1 COPB1 HSPA4L THEM6 BPTF THRAP3 VPS45 ANP32B BCOR ALMS1 RRM2 ESD CSK DVL1 RABL6 DERL1 ILF3 NAA35 CTBP2 TCERG1 SBNO1 ARHGEF2 RPS6KA1 HIBCH HJURP CYB5B RSRC1 NR3C1 SLC25A5 DVL2 PCIF1 CSNK2A2 ANXA2 WDR36 DLAT RUVBL2 CENPV CDK11B TALDO1 VDAC3 CDK12 COIL GOT1 PPP2R2A ZEB2 NUFIP2 CFAP20 DDX27 ADH5 SNX4 PDIA4 ALDOA CYP51A1 EML4 AP1G1 PRPF40A RPL7A ELP3 RPL13A S100A9 RFC5 PFAS SMARCA5 EIF3L SFPQ ALDH9A1 SLTM UNG EMC3 NOLC1 ATR SUB1 PITRM1 MECOM QTRT2 MTA1 ZNF691 TOMM20 ARRB2 ISOC1 SRCAP RBM33 ACAA2 TRAPPC3 GAPVD1 SULT1A1 KCTD12 TSNAX KRI1 RAB34 ATAD1 PSMB6 HNRNPA0 CNDP2 TYMS HSPA5 MCM6 NEK9 EIF3A DPM1 ACBD3 MCCC1 VDAC1 RECQL COPS7A COPS6 PSMB5 NT5DC1 PLEKHG5 GEMIN4 ANXA1 GRHPR NDUFS2 CMBL DNTTIP2 KPRP NDC1 DUT IGF2BP3 MTREX CISD2 JUP CUL1 DCUN1D1 HSPA1A GGCT EIF3J SHMT2 ISYNA1 RPL14 IDH3B SART1 AIFM1 BMS1 EFTUD2 TOMM40 COX15 RBM25 LMAN2 TMEM209 ARNT DHX30 DHX9 GLUD1 DDX41 YTHDF2 STAU2 MAP7D3 PPP1CC ACSL3 SEC61B PPP1CB NUDT19 WDR5 CDC37 ERO1B DDOST TRIP11 ATP5F1A COPS5 TAF9B XPO1 RRBP1 OCIAD2 WARS1 PSMD12 UBE2N RPL34 DYNLL1 STK38 TARS2 YBX1 ENO1 VPS53 PREB CHD6 EBNA1BP2 DRG1 ATXN10 ILKAP TRMT10C CHD7 HBS1L ARGLU1 NELFE PPP1R10 GDI2 YWHAZ GALE TARS1 MYO6 EXOC5 UQCRC2 EIF4G2 DRG2 ELP1 FIP1L1 RDH14 CCAR1 LEMD3 PHF14 PPIB EPHX1 LBR UTP6 RBM28 USP39 AP2A1 ADD3 OBI1 MGA DHX16 UBE3A SEC23A STAT1 NPM1 SCAF1 TWF1 TMEM205 ACOT1 PSMC6 EIF4A3 HADHB MAGT1 RPS9 RAB5A MRPS11 WDR62 ZNF687 MCCC2 TOR1A DDB1 UIMC1 ACOT7 NAMPT ARL6IP4 BAZ1B ASCC3 SUGT1 PCNA TOPBP1 TRIM28 BAZ1A TMCO1 SETX SVIL HEATR5B GSTM3 POLR1B MOGS ACTR3 RPL27A PTDSS1 RPL29 DCUN1D5 PUF60 RAB7A AGAP3 PRKAA1 COPS3 RPS7 MAP2K1 TIMM50 PTBP1 DNM1L SYMPK ATRX ACAD9 SRP14 BRIP1 NUCKS1 AFG3L2 YIF1B COPZ1 CDKN2AIP SEC13 PDS5A PGD RPN2 DCTN1 ZCCHC8 SERPINH1 CHAMP1 PPP2R5C RANBP9 CDK4 PDXDC1 NCKAP1 POLR2A PRIM2 REEP4 TMEM43 PRKCA POLRMT PTGES3L-AARSD1 USP7 SUPT20H RAB1A MARK3 PCBP1 CSTF3 DNAJC9 AKR1B1 WDR70 PLOD3 GTF2A1 PIP5K1A ATIC MDC1 PITPNA PSMD11 SNRPD3 GLMN ZNF451 AP2A2 YWHAG OAS3 TRIM33 BRD4 EZR NONO TOP2A SMPD4 NT5DC2 NDUFB4 PIN4 PPAN TNFRSF10B PSMG1 SHMT1 TTF2 GHITM WDR11 SRP54 ERGIC1 PRCP SAFB2 RTF1 NDRG3 BCAP31 CDC5L ATP5MG H1-4 SPAG9 GYS1 USP48 ANXA5 TBC1D24 MGST3 PRMT1 PDCD11 RPS11 RANBP2 ATP1A1 VPS36 PNP ALG10 RBM22 PRDM2 SYTL2 CROCC XAB2 BLMH TLK1 GEMIN5 ZMYM2 PRPS1 HSPD1 CDK9 RFC3 CCT7 EXOSC3 NPM3 ADSL NOC3L POLR2B USP5 EMC4 SERPINB6 CDC27 STAU1 CCDC22 VCP TBCD TMEM201 PDLIM1 HMGB1 AGO2 GFPT1 ARPC3 ARHGAP1 SFXN4 TPX2 CHD4 CPNE1 SAR1A ARID4A DDX6 ERCC5 FAM120A PKP1 GSTT2B IQGAP1 AHNAK MYLK PAFAH1B3 CAND1 SKIC2 MAP4 SAE1 ESS2 PGRMC2 STEEP1 RAB5B COPS4 NAGK IGF2BP2 AMPD2 RPL7L1 CDC42 MYH7B NIFK SNRPC CUL3 RAB5C EIF3D KAT6A SQOR CBLL1 STT3A GBE1 POLR3A LIMD1 GSK3A RCC2 ADAMTSL2 HSD17B10 AP2M1 BID MSH6 EIF5 SNRPA1 ARIH1 MFF RAI1 PSMD4 HLA-A TMED10 COX6C NASP THOC1 WARS2 KHDRBS1 TARDBP S100A10 NUP205 SKP2 ESYT2 TMEM109 GOLGA7 EWSR1 TBC1D4 CASK INTS11 PRC1 PRDX4 RPL27 GTF2F1 CLK3 MYO1D PEF1 UBLCP1 RAB10 RPL36 LPCAT1 NPEPPS MT-CO2 APMAP STX12 MGST1 RSRC2 NIBAN2 PRPF6 NMD3 TIPRL SFXN1 HMGCS1 RAB2A ABCF2 JAGN1 CPSF7 LETM1 KPNA1 PARK7 SSB L3MBTL3 NAXE FKBP4 CHORDC1 GTPBP4 PREX1 TUBB6 KPNB1 PRKAG1 ZMYM3 ZNF207 FKBP11 PSMA3 ZNF250 GYG1 HUWE1 MRPS30 EIF3B MRE11 NOL10 IPO9 PSIP1 UBTF FANCI CAT SAFB CISD1 JADE3 RPL18A DAP3 DZIP1 TMEM214 CARM1 OSBPL9 HACL2 IGF2BP1 DDX10 TTLL12 LCP1 ANLN MASTL FDFT1 ARAF EXOC7 PHKA1 FARSB TTF1 RPA2 FKBP5 PSMA6 VTA1 SEC24A KNOP1 CHD8 PDE3A SMC6 IRS4 PHB1 ZNF148 CAP1 NDUFA6 CIAPIN1 FXR2 CTPS1 DSTN PFKM TAGLN2 POLDIP2 ATP1B3 SLC7A1 ERLIN1 TMEM126A GOLGB1 PSMA7 DCPH1 PGM1 SYNGAP1 AGPAT5 ARL6IP5 RFC4 IPO4 RPL21 PPM1G CDCA2 ZNF318 CCAR2 RACK1 LRSAM1 RNPS1 EMC7 SMARCA4 LLGL1 TMED7 KIF1A BCAT2 RDH11 NUP88 DYNC1H1 TSR1 RPS26 MATR3 MACROH2A2 PAK2 RPL35 DBR1 SPRYD4 PALLD PPCS YARS2 CCDC8 CA2 BZW2 MYBBP1A MRPS9 BRCA1 GMPS RACGAP1

Column: mmc11.xlsx-PROSTAR_ASF1B_HU_Outlier_list-Protein_Name
Genes (49): DCDC1 GAA TRIM27 MXRA5 HIBCH ANXA4 SETD1B ESD KCTD12 ANP32A FKBP1A SAR1B PDIA3 C16orf96 RPS12 LSM2 ACTBL2 TXN MIA2 HEATR5B CTSD EEF1D SELENOO PEF1 PDLIM5 COX6B1 PSMC6 STOML2 ZNF691 MFF UBA3 RECQL4 P4HB PKP1 SOD2 CUTC UBE2K BDH2 ZPR1 SEPTIN6 EXOC7 ILK TUBG1 CALML5 PLEKHA6 RELA PGLS DSP PRDX4

Column: mmc12.xlsx-SAINT_NT_CHAF1B_vs_HEK293-Prey; mmc12.xlsx-SAINT_NT_Analysis_CHAF1B_vs_NLS-Prey; mmc12.xlsx-SAINT_CHAF1_NT_Results_interact-Prey
Genes (664): PPP2CA SNRPD1 RPL31 MTREX EEF1G ADSL RUVBL2 NIFK TOX4 SEC63 FLII NOL8 DDX27 ZNF638 RUVBL1 TP53 SSB PHGDH EXOSC10 DNTTIP2 RPL23A TWF1 TAGLN2 RECQL SF3B3 RPSA CORO1C TMPO DDX21 MYO1B EPB41L3 RPL10A AIMP2 CACYBP ZNF384 S100A8 CFDP1 DDX5 PSAT1 VDAC2 GTF2F2 RPS27 YARS1 FAM3C PSPC1 OBI1 RPS19 MCM3AP SLC25A3 DDX39B GANAB GATAD2B SNW1 POLD3 RPL28 SNRPD3 H2AZ2 DVL1 PUS3 ELAVL1 DYNC1H1 LRPPRC ACACA SAFB2 MED1 NSUN2 RPS16 EMG1 PES1 BBX RPL5 IGF2BP1 RPL27A DVL3 FIP1L1 HSP90AA1 PSMD4 NUDT21 MSH6 LBR CHAF1A RPL15 MT-CO2 NUP93 PHB2 DNM2 UBA2 GAPDH ILF2 KIF21A BCCIP ALDH7A1 DIDO1 PWP2 ASNS HM13 ELOB STAG2 RPL36 SND1 RPS26 SART1 NOP56 ALDOA RALY COX6C ZC3H11A DHX38 APMAP TAF15 RPS17 HSD17B12 MDH1 ABCE1 KNOP1 PLD3 NAT10 TRAP1 CAD HNRNPU VDAC1 ACLY AMBP SRP14 NONO AHCY NACA DNAJB1 HNRNPL VARS1 YARS2 YBX1 TPX2 MKI67 NARS1 EEF1E1 MRE11 SRSF11 VRK1 PRKDC EIF4A1 TMEM14C RPL38 CCT6A RBM25 CCT5 HNRNPH1 AHSA1 PPP1CC DHX15 MTCH2 CPSF6 MSN CKB HCFC1 NME1-NME2 MCM7 DKC1 RPS3 ENO1 RPL24 HMGB1 HNRNPD TUFM SLC16A1 RPL37A TIMM44 KMT2C XPO1 SAP30BP RPLP0 CHAF1B EIF3E SNRPA1 ZBTB33 GTPBP4 SET DDX42 H1-10 KPNB1 RPS9 EIF4G1 RPS15A GNA13 DSP BCS1L SAFB RPL7L1 RSL1D1 ACIN1 SNRPE BRIX1 NAA15 GPATCH4 HDAC2 HSPA8 PGAM5 RPL13 PRDX1 STMN1 PAF1 RBM27 NUP50 SNRPB ATP5MK ATP5PB RPS25 SAR1A MAZ PPP1CA COPS3 TAF9B RPS6 RPL35 ATP5PO PCCA YWHAZ TOP1 ALDH3A2 SON AAAS SUGP2 RAB5C ZFR APBB1 RPL7A FHL1 BYSL PRC1 NUP153 MACROH2A1 HAT1 HNRNPAB RPS10 EIF3A DARS2 CHD7 PRCC THOC2 WAPL CMYA5 RPS13 PC KRI1 RPL18 LCP1 YEATS2 NUCLEOLIN RPS2 CENPV API5 PGD PSMB2 GPKOW PRMT5 PLS3 RPRD2 NUDC CSE1L GOT2 RAB10 ZNF318 HSP90AB1 EIF3M MACROH2A2 NNT TKT ECI1 PABPC1 SPTBN1 SUPT16H CFAP91 PTBP1 TCP1 RPS20 RAB7A MIF NUP210 IK RPN1 CKMT1A BCAP31 IARS1 CDIPT TPI1 UQCRC2 MDC1 RHEB HDGFL2 RPS4X NSFL1C RPL8 RPS3A ADH5 CHD4 RTN3 CCT7 DYNLL1 SF3A1 KIF5B PSMD8 PREX1 KMT2A FLNA RPS14 KHSRP CCAR2 ZNF207 GART DDX55 IPO5 GPI SMARCA5 RBM39 CISD2 PDCD4 SNRPD2 EIF3D MAT2A POLR3D LRIF1 ALDH18A1 VAPA UBA1 EEF1A1 ARF3 LDHA EEF1A2 NCOR1 RBMX XRCC6 HSD17B4 NELFA CHERP ARF4 RPL13A MYBBP1A U2SURP TBL3 SRSF3 RPS11 QRICH1 THAP4 CPNE3 HBB ADAR AHCTF1 CCNT1 SF3B2 EIF3L DDX17 WDR43 CROCC GCN1 PDIA4 HNRNPM CDK1 KPNA2 EMC1 RPL29 NOC3L NAE1 LMAN2 CAMK2D RPL27 RPS24 TECR SFXN4 RIF1 FASN ERCC5 PHF3 RPS5 ASF1B PSMC1 RPL18A RAN FDPS SLC25A6 MCM5 ATP2A2 CBX5 H1-2 GTF2A1 IQGAP1 SF3B1 TUBB SSRP1 DLD HNRNPR CYCS VIM SLTM VDAC3 H1-4 KMT2D BLMH RPL4 SFXN1 ZNF451 AIFM1 SURF4 DDHD1 CHAMP1 RPL23 RBBP6 TMCO1 BCLAF1 HSPA1A RPL32 TOP2A EIF5A ZW10 ANAPC5 XRN2 SLC25A13 LRRC59 KIF23 TRIM28 PAICS DDX18 AP1M1 CKAP4 HNRNPF RAC1 NOP14 ANXA2 NASP NOP2 WBP11 ERCC6 WDR75 GNL2 PPIA KNL1 HMGB3 FUS RPL22 TCOF1 NOP58 LAS1L L3MBTL3 PPM1G PSMD3 RPGRIP1L EEF2 DRG1 PFN1 CDC5L PSMD6 ZMPSTE24 ATP5F1A ACTN4 SUB1 TMEM97 LUC7L3 RPL17 DARS1 HPRT1 EIF2S3 DDX39A FANCI SYNGAP1 LTN1 HNRNPA1 ZNF507 COX4I1 RPL35A SUGT1 NOC2L HMGN2 TMED10 HNRNPA2B1 CLTC CYB5R3 HNRNPUL1 RPS18 PGK1 NPM1 SYNCRIP ILF3 AGPS PCNP PSIP1 EPRS1 TMTC3 PRMT1 MCM3 EIF4A3 ATP5F1C RACK1 ATP5F1B NOLC1 EPHX1 SMCHD1 RPL30 DDOST CCT8 DSG1 THRAP3 H4C1 BSG WDR70 KDELR2 MDH2 RPL3 RPL9 GTF2I ANXA5 RAB6A HNRNPA0 TMEM43 SUPT5H CBX1 RRP1B PARP2 KDM3B KHDRBS1 RPS7 ZC3H14 UTP14A PSMB1 MYH9 CDCA2 IMP3 COPA CCT4 RPL21 RBM17 APEX1 MCCC1 EIF3B MYH10 JUP LRRIQ1 MCM2 EBP RCC1 MGA SHMT2 RAB14 CANX DEK HACD3 LEMD3 PRPS1 RPS23 FEN1 RPL7 RPS8 NVL HNRNPA3 PFKL ZNF536 RPL19 MRTO4 ATAD5 SLC25A1 DDX3X TALDO1 JAGN1 UTP6 BAZ1B RPN2 RPA1 XRCC5 TXNL1 MTHFD1 CDK13 HP1BP3 LGALS7 PCBP1 MTA1 HNRNPC LIN54 PPP2R2A ILKAP PPP1R10 CCT2 DVL2 PPIB SFPQ SEC22B AGK PRPF4 FBL VPS26A MCM4 ACO2 LSM4 SALL2 PPIL1 RAB1B TOMM22 KARS1 USP39 PKM EP400 PIAS2 ELAC2 SNRNP200 CHD8 PARP1 RCC2 ATP1A1 FBLL1 CAND1 PPP2R1A CPSF7 NOL6 RPL12 TP53BP1 PYCR2 CD2BP2 LPL RPL11 PRDX6 VWA8 LARS1 ATP5MG MATR3 RPL26 PSMD12 U2AF2 EIF3C SLC25A5 NUDT19 AGAP3 RBM10 PITPNB POLR1B LARP7 ATAD3A DHX9 LDHB RPL14 ADNP SMC3 TMEM33 PSMA7 PRPF8 FKBP5 DDX6 EMSY SLC25A11 TAF9 EXOSC9 TARS1 NSUN4 SERBP1 GDI2 DCXR PSME3 RARS1 EBNA1BP2 CISD1 FTSJ3 SART3 ACTR2 CCDC47 PFKP HNRNPK RPL6 KPRP

Column: mmc12.xlsx-SAINT_NT_CHAF1B_vs_HEK293-PreyGene; mmc12.xlsx-SAINT_NT_Analysis_CHAF1B_vs_NLS-PreyGene; mmc12.xlsx-SAINT_CHAF1_NT_Results_interact-PreyGene
Genes (663): GPKOW SART1 NUP50 KNL1 PGD TRAP1 SUB1 TPI1 SF3B1 ZNF638 NVL UBA2 ASF1B KIF5B NUP153 NIFK MYH10 DVL2 NOL6 PCCA CPNE3 WDR43 LRRIQ1 CCT8 RPS11 PSMD3 SALL2 RPL28 PFKP RPL32 RPL3 NAT10 FANCI SSRP1 NUDT21 SFXN1 RPLP0 HNRNPR DLD HAT1 MIF HM13 LGALS7 GNL2 EIF3M DDX39A PSMB2 YEATS2 RPL23A RPS3A KPNB1 RAC1 NARS1 PRDX6 SLTM POLD3 XRCC5 FHL1 FLII RPS27 PRCC HNRNPUL1 KPNA2 PPM1G RPS17 OBI1 RPL10A PRPF4 CCT7 LTN1 RBM27 SF3B2 MATR3 ZNF384 CHAMP1 POLR3D COX6C EXOSC9 LDHB ERCC5 RPL23 PAICS EPRS1 MCM4 SNRPA1 TAF9B RPS18 SUGP2 RAN MCM7 MCCC1 CAD RPL31 EBP ZNF318 SMARCA5 TAF15 SEC63 XRN2 PHB2 ECI1 PSME3 RPS19 MCM5 RPL38 CISD2 SET LBR VIM PDIA4 NOP58 YBX1 RPL17 RPL7L1 LARS1 EIF3B SRP14 EIF4A1 RAB6A ATP2A2 JAGN1 RUVBL2 EEF1E1 USP39 RBM17 CFAP91 CDIPT TRIM28 KRI1 AGPS XPO1 SURF4 RCC2 CDC5L RPL24 AIMP2 KMT2C PREX1 HSD17B4 PPP2CA NSUN4 DDHD1 ACTR2 CSE1L LMAN2 EEF1A1 CYCS ADH5 JUP BRIX1 AHSA1 PARP2 PFN1 RPS20 ZNF536 PRC1 MSH6 LRRC59 MDH2 FUS DCXR U2SURP ILF2 AIFM1 CCNT1 EPHX1 HNRNPAB COPA FASN FBL APBB1 THOC2 MCM3AP LEMD3 GCN1 DARS2 KHSRP PPP1CA KHDRBS1 HSPA1A DNAJB1 HPRT1 MRTO4 HNRNPU VWA8 TKT BLMH BCS1L LPL GTF2I TBL3 DDOST CHERP RPL27A RPS8 ATP5F1B RPL21 EEF2 ALDOA IPO5 RPL11 UTP6 EMSY LDHA VDAC3 RBMX H1-10 TMEM43 MT-CO2 ZNF451 H1-4 RUVBL1 ACO2 AGK BCLAF1 GATAD2B HSPA8 CHAF1A KIF21A H2AZ2 GTF2A1 HNRNPM NOL8 PPP2R2A EIF4G1 SNRPB RPS16 ZMPSTE24 LSM4 SRSF11 DDX18 SYNCRIP AAAS IK NOLC1 COPS3 EIF3D ATAD5 DDX55 RPL5 IGF2BP1 TMCO1 ALDH18A1 ARF4 SNRPD2 MGA GPI HSP90AB1 NOP14 RPL18A DDX21 MCM2 RBM10 CHD4 SHMT2 PSMD8 ZNF507 SLC25A13 RPL30 ZW10 BCAP31 DSG1 MDH1 RPL7 PSMD6 RPL37A SLC25A1 TOMM22 CANX TMED10 ADSL SAP30BP CHD8 HNRNPH1 HNRNPA0 RCC1 RPL29 RPL15 PWP2 RPS15A SUPT16H ANAPC5 ATP5F1C SLC25A3 KPRP ACACA PTBP1 H4C1 PRPS1 XRCC6 GOT2 HDGFL2 NOC3L SNW1 RPL35A KNOP1 HNRNPL CLTC PPP2R1A PPP1CC PSPC1 PCNP RPA1 ANXA2 BBX PSMC1 VDAC2 PPIB PRMT5 TOX4 VRK1 SFXN4 ZFR CBX1 NASP CKMT1A CISD1 RPL36 PCBP1 RBBP6 VPS26A KDELR2 HSP90AA1 NSUN2 RACK1 DARS1 SLC25A11 RPL13A HNRNPF RPS25 TAGLN2 NOP56 PDCD4 CKAP4 ATAD3A SMCHD1 RSL1D1 SF3B3 TAF9 NELFA NPM1 DYNLL1 SUGT1 IARS1 HDAC2 NAE1 CHD7 PRMT1 BYSL EIF3E NOC2L PGAM5 CHAF1B DDX27 CCT2 ADNP RPS13 RAB10 EP400 ALDH7A1 ELAVL1 HNRNPA1 ERCC6 PC ILF3 TIMM44 CACYBP ASNS SNRPD3 RAB14 POLR1B BSG RPS14 BCCIP EBNA1BP2 STMN1 TMEM97 SNRNP200 GAPDH CROCC DHX38 LARP7 PUS3 LCP1 KMT2A EIF3A MAT2A CYB5R3 KARS1 TCOF1 PLD3 MACROH2A2 RRP1B DDX42 LAS1L TPX2 RPL9 RPS6 CCDC47 RPS5 SERBP1 DIDO1 ATP5PB UBA1 PSMB1 ATP5MK UTP14A SLC16A1 MRE11 ABCE1 SAFB NUCLEOLIN MKI67 TXNL1 QRICH1 PGK1 RECQL TUBB EPB41L3 ACLY EXOSC10 DDX6 RPL26 CORO1C RPS9 EMG1 RPL35 IMP3 CENPV SUPT5H RTN3 ATP5PO ZNF207 RPL22 MTHFD1 RPN1 RPL27 EIF3L HMGB3 THAP4 ZC3H14 LIN54 NOP2 ATP5MG RPL19 PIAS2 CDK13 FBLL1 RPN2 SART3 PPIL1 TARS1 TUFM PSAT1 GART HNRNPD SFPQ TP53BP1 VDAC1 TOP2A SON DNTTIP2 THRAP3 WBP11 CCT6A MYH9 FEN1 RARS1 AHCY MACROH2A1 SNRPE MYO1B HP1BP3 SPTBN1 WDR75 GDI2 EEF1A2 UQCRC2 HNRNPA3 MED1 EMC1 RPL6 FIP1L1 MTCH2 ENO1 HACD3 EIF4A3 YARS2 NSFL1C KMT2D TMTC3 RPL18 PAF1 RPGRIP1L PYCR2 TMEM33 HSD17B12 RPS23 ZC3H11A NUP93 DEK RBM39 DDX5 CBX5 ATP5F1A RHEB SYNGAP1 EIF2S3 SEC22B PSMD4 SLC25A5 ACTN4 DYNC1H1 VARS1 NNT CFDP1 RPS7 CMYA5 TOP1 RALY EIF3C BAZ1B MTREX DDX3X DDX39B RPL12 NUDC RPS10 YWHAZ RPL14 AP1M1 RPSA TECR HCFC1 RPS26 TP53 ARF3 LUC7L3 MTA1 FTSJ3 NUDT19 CDK1 PABPC1 HMGB1 DHX9 PRPF8 NAA15 HBB ADAR AMBP KDM3B RPL8 CDCA2 CCT5 COX4I1 TALDO1 PPIA KIF23 ELAC2 TWF1 ACIN1 GANAB PSMD12 GPATCH4 VAPA HNRNPK APEX1 TMPO SND1 RPL7A CD2BP2 HMGN2 RPRD2 RIF1 FLNA PLS3 S100A8 CPSF7 PPP1R10 RBM25 ALDH3A2 U2AF2 TCP1 PITPNB HNRNPA2B1 CPSF6 RPS2 PES1 PHGDH PHF3 TMEM14C NONO DVL1 RPL4 ATP1A1 DHX15 AGAP3 GTF2F2 RPS3 LRPPRC DRG1 EEF1G FAM3C FDPS YARS1 APMAP SAR1A GNA13 SNRPD1 SAFB2 MSN SRSF3 API5 RPS4X CCAR2 MCM3 AHCTF1 MYBBP1A SF3A1 PSIP1 SMC3 ILKAP SSB ANXA5 RAB5C ELOB RPL13 EIF5A RAB1B ZBTB33 IQGAP1 SLC25A6 LRIF1 FKBP5 PKM PFKL PSMA7 CAND1 PRKDC DNM2 NCOR1 PARP1 RPS24 L3MBTL3 MDC1 CKB CAMK2D CCT4 DVL3 PRDX1 STAG2 WAPL NACA GTPBP4 DDX17 DSP HNRNPC WDR70 NUP210 RAB7A MAZ DKC1 H1-2

Column: mmc12.xlsx-SAINT_NT_Analysis_CHAF1B_vs_GFP-Prey
Genes (689): PSPC1 RUVBL2 PRMT5 RPL24 TBL3 INPPL1 ALDOA XRN2 DRG1 SF3A1 DDX6 RAB2A PCBP1 UBA2 JAGN1 GTF2A1 KPNB1 GPATCH4 SLC25A1 HNRNPF TMEM33 DDX5 PC RAB10 RPL9 NUDC PCBP2 ACACA ANXA5 HNRNPM SUPT5H TFAM API5 AZGP1 MRTO4 PRPF4 PGD DDX39A TPX2 CDK13 RBBP7 DNASE2B PHF3 U2AF2 RPS5 DDX42 MCM2 CANX RPS20 PPP1CC RPL8 VDAC2 DEK CCT4 EIF4A3 EBP HMGB1 EIF5A NASP H4C1 NOP56 CCT3 RPS10 HNRNPA1 RPS8 CCDC22 DSG1 RPL17 RABGEF1 H1-4 PCCA RPL4 SUB1 ABI1 SND1 SRP14 PTPMT1 MKI67 BCLAF1 RPL28 ATAD3A RSL1D1 ELOB SFXN1 AHCY ZW10 PWP2 NELFA NNT HSP90AA1 RPL11 SNRPD3 GPI ALDH18A1 SNRPB MAT2A ASNS MATR3 IGF2BP1 EPHX1 POLR1B PSMA7 PPP4R3A TAGLN2 ANO1 SAR1A PRDX1 NOL8 ATP2A2 HSD17B12 MSN ZC3H11A RPN1 PKM LBR MAGOHB ADNP ZC3H18 TIMM44 KPRP GAPDH DCXR VDAC3 FKBP8 ADSL SAFB2 LRIF1 FTO CADPS2 RPS11 SRRM2 RPL5 PPIB GOT2 RPS3A ZBTB33 CFDP1 EIF3L RPL23A RPL18 DNAH11 SMARCA5 RPL19 NACA RAN OBI1 RBM39 PPP1CA VARS1 PHGDH RAC1 KIF4A ARF1 NOP2 CCT2 MACROH2A2 SALL2 APBB1 DDX39B ACIN1 TMED10 HDAC2 MFAP1 AIMP2 DSP CCT7 PHB2 RAB11B SURF4 CBLL1 BAZ1B KIF20B DNAH3 MICAL3 SNRPD1 CDCA2 GDI2 RPSA DDOST UQCRC2 CPNE3 SERBP1 CKB PSIP1 TRAP1 TP53BP2 DPYSL5 SYNE2 KIF5B ZFYVE16 ENO1 RCC1 DARS1 HTATSF1 RPS17 CDC5L SKIDA1 KNL1 ATP5MF ZC3H14 CHAF1A ZSWIM8 STAT5B RPL27 RPL30 SNRPA1 PSMD8 SRSF11 SLC25A3 PRPF8 DYNC1H1 PSMB5 KMT2A RPL27A RPS3 ARPC4-TTLL3 ATAD5 HNRNPA3 RPL10A MCM4 CCT6A COX6C ERCC5 EFTUD2 PCNP AGAP3 RPS18 ILF3 PFKP COX4I1 TOP2B VDAC1 NCOR1 FLNA HP1BP3 CYB5R3 INTS12 CD2BP2 PPIA CHAMP1 AP1M1 SLC25A11 COPA PPP1R10 MAZ BYSL RPS4X EEF1A1 WBP11 PAICS GATAD2B TOX4 CAD SLC25A13 RARS1 LDHB RBMX MDH2 CACYBP NUP210 SNRNP200 FBL ABCC5 RPN2 KARS1 SART3 IK UBA1 NSUN4 TAF9 EXOSC9 CDIPT ABCE1 THAP4 USP47 DDX27 MCCC1 BTN1A1 PSMB2 YBX1 SLC25A6 HACD3 DIDO1 CCAR2 SMCHD1 HSPA8 PPIL1 FTSJ3 HERC2 NR2F2 RPS2 SUGP2 RPL38 NSUN2 SF3B3 ABI3BP ATP5F1B TCP1 PLD3 XRCC5 ZMPSTE24 PTBP1 WDR43 LAS1L RBBP6 CCNT1 ATP5MG AHCTF1 GPKOW DHX15 CSNK2A1 CHD8 LUC7L3 RPL3 NOL6 FHL1 HMGN2 ADAR SYNCRIP KRI1 TP53BP1 EXOSC10 APMAP HPRT1 VRK1 EEF2 ACTN4 LRPPRC PPP2R1A DLD HSP90AB1 H2BC15 LRRC59 H1-2 HSD17B4 HNRNPK RPL26 ILKAP CPSF7 FEN1 DHX38 PGAM5 RRP1B MRE11 IPO9 AMBP RPS25 RAB14 NVL CISD2 ADH5 NARS1 RPL37A NUDT19 GTPBP4 ATP5F1A YWHAZ MOGS IFIT5 DNAJB1 H1-10 MCM3 YARS1 RPS6 RPL15 RCC2 EPRS1 ZNF638 LMAN2 GART RPL29 BCAP31 PSMD4 MCM7 EBNA1BP2 TMPO RAB5C RPL12 IARS1 THOC2 RBM42 LARS2 RPL18A TP53 MACROH2A1 ACTR2 RPLP0 RPL21 CRACD FAM3C THRAP3 DDX18 CYCS EIF3A DHX9 FKBP5 NAA15 BBX PARP1 DNTTIP2 NONO SLC25A5 NPM1 TWF1 ATP1A1 GTF2I TAF9B WDR75 ABTB2 RAB6A RPL13 DYNLL1 PSAT1 PSMB1 PSME3 MDC1 VAPA NUP50 ECI1 MYH9 WAPL KNOP1 MYH14 DDX17 CDK1 TUBB CSE1L H2AZ2 FASN EIF3E RPL35 COPS3 PRKDC RPL7 HNRNPH1 SUGT1 EIF4A1 PFN1 PYGM SSB SNRPE RBL1 EIF3D PTGDS RIF1 ESYT1 TECR BCS1L ILF2 RPRD2 VIM NOC3L TALDO1 NIFK CLTC EMSY HNRNPR STMN1 STXBP1 HDGFL2 KPNA2 RACK1 EMG1 EIF3B PLS3 KDM3B PMS2 MYO1B RPS14 CROCC SMU1 ANXA2 RECQL TOP2A HAT1 RTN3 NOLC1 RAB1B RUVBL1 PSMD3 SUPT16H TOP1 ICE1 LIN54 NOC2L BLMH KHDRBS1 HNRNPL ALDH3A2 AHNAK KHSRP MAP4 VWA8 TXNL1 TUFM SHMT2 PIAS2 KCNJ12 PRCC CCDC47 DVL1 ZNF318 MTREX L3MBTL3 POLR3D POLD3 CCT5 CLIC1 FIP1L1 DVL2 CBX1 MDH1 PITPNB DENND4A NUDT21 SF3B2 HMGB3 ALDH7A1 RPS7 RPL14 U2SURP DARS2 ZNF384 SPEN XPO5 SET PRC1 RPL6 ABL2 APEX1 TRIM28 MED1 LDHA PES1 RPL7L1 IPO5 SF3B1 ZGRF1 TTC28 PAF1 PSMD6 SART1 TMEM43 EIF3C RPS16 ATP5PB XRCC6 FLII DVL3 NUP153 AAAS TAF7 FANCI EEF1A2 STAG2 VPS13C CMYA5 NAT10 YEATS2 SHROOM3 LCP1 GANAB PPM1G ELAVL1 ZFR ATP5MK BRIX1 NOP58 SLC16A1 USP7 XPO1 FUS KDSR AGK HNRNPA0 AIFM1 GCN1 SON ACO2 CCT8 ASF1B CENPV BLTP3A SAP30BP RPP40 S100A8 MGA EEF1E1 GNA13 TSHZ3 GFPT1 HK1 KIF23 CISD1 YARS2 BSG SFPQ SEC22B ZNF536 EIF2S3 CKMT1A PTGFRN HNRNPA2B1 HM13 PDCD4 GNL2 PSMD13 PREX1 RALY PGK1 ZNF207 MCM5 FDPS PPP2CA HNRNPC PRDX6 TCOF1 SPCS2 CPSF6 RPS15A CHAF1B NOP14 AHSA1 JUP RAB7A MYH10 NSFL1C DDX55 PSMD12 MYBBP1A HSPA1B NUP93 H1-3 RPL36 CAND1 RPL23 PRPS1 RBM25 IST1 CHERP RBM27 SCIN RBM17 TKT RPS19 RPL13A PRMT1 CUL2 RPS27 SMC3 PFKL CBX5 TARS1 MTA1 NME1-NME2 MDN1 PSMC1 EIF3M RPS13 RPA1 HNRNPU SSRP1 UTP14A EEF1G PDIA4 RPS24 HNRNPAB MTHFD1 RPL7A NUCLEOLIN MTCH2 SNW1 DDX21 ANAPC5 DKC1 HBB SNRPD2 EPG5 SAFB RPL31 LARS1 ACLY WDR70 HCFC1 PDS5A RBM10 RPS23 MT-CO2 RPS9
